Paper: PMC8479883
Source: Rummagene, which extracts columns of genes from supplementary tables. Genes are given as human symbols even where the study used another organism, and not in the table's order.

Column: 13148_2021_Article_1174.nxml--Gene_Symbol
Caption: p < 1 × 10–5 and none at p < 5.91 × 10–8 (Table **2**)  Differentially methylated CpG sites associated with e-cigarette use versus non-smokingRPP14IGF1RGABRPACAD10SEMA5BIGSF21ELFN2
Genes (7): ACAD10, ELFN2, GABRP, IGF1R, IGSF21, RPP14, SEMA5B

Column: 13148_2021_1174_MOESM2_ESM.xlsx-Table_S2-Unnamed_3
Caption: p < 1 × 10–5 and none at p < 5.91 × 10–8 (Table **2**)  Additional file 2. Supplementary tables
Genes (6): AHRR, KCNAB2, PTH2R, RPTOR, STXBP5, TRPM1

Column: 13148_2021_1174_MOESM2_ESM.xlsx-Table_S3-Unnamed_3
Caption: p < 1 × 10–5 and none at p < 5.91 × 10–8 (Table **2**)  Additional file 2. Supplementary tables
Genes (12): AHRR, CENPA, DBN1, FAM131C, GABRA5, HS6ST1, KLHL29, MOG, RPL41, TECR, ZFYVE28, ZKSCAN8

Column: 13148_2021_1174_MOESM2_ESM.xlsx-Table_S4-Unnamed_8
Caption: p < 1 × 10–5 and none at p < 5.91 × 10–8 (Table **2**)  Additional file 2. Supplementary tables
Genes (94): ABHD16A, ADAM23, ADM, AHRR, ANKHD1-EIF4EBP3, ANKRD42, AP1B1, AP1G2, APBB2, BDNF, CACNA1D, CCDC138, CFAP43, CPT2, CRNKL1, DCC, DDHD2, DDR1, DYRK1B, EGFL7, EHMT2, EIF5A2, F11, FGF20, FOLH1, GABRA2, GFI1, GPRC5B, HELT, HIVEP3, HMGA1, HOXA5, HOXB7, IKZF2, KDM5B, LHX5, LOC728392, LRP5, MAT1A, MATR3, MDC1, MOG, MTFR2, MUC4, MYC, NCOR2, NDRG4, NEUROG2, NIPAL3, NME1-NME2, NR2E1, NRBF2, NUMA1, PHACTR1, PLXNB2, PM20D1, PNISR, PRSS21, PSMC1, QRICH2, RAB15, RAB1B, RGMA, RIPK3, RPL39L, RPP21, RPS6KC1, SEH1L, SLC25A37, SLC2A10, SLC2A14, SLC51A, SLFN12, SNX29, SRSF6, SULT2B1, TAGLN2, TBX1, THRB, TMEM132E, TMEM175, TMEM210, TMEM59, TNXB, TOGARAM2, TP53I3, TTC1, TTC12, UVSSA, VWA7, WWTR1, ZBTB12, ZNF480, ZNF594

Column: 13148_2021_1174_MOESM2_ESM.xlsx-Table_S5-Unnamed_1
Caption: p < 1 × 10–5 and none at p < 5.91 × 10–8 (Table **2**)  Additional file 2. Supplementary tables
Genes (12): ADAP2, ARHGEF1, CDC20, DDX25, DUS3L, ELAPOR2, FOXB1, MUCL3, MYO1G, SP9, TMEM190, TNRC6B

Column: 13148_2021_1174_MOESM2_ESM.xlsx-Table_S6-Unnamed_1
Caption: p < 1 × 10–5 and none at p < 5.91 × 10–8 (Table **2**)  Additional file 2. Supplementary tables
Genes (202): ABHD14B, ABHD15, ACTB, ADGRD1, AHDC1, AKAP12, AMOTL1, ANKRD11, ANKS3, APOLD1, ARHGEF3, ARID1A, ATOX1, ATP5MC2, B4GALNT1, BAG6, BCAN, BMP2, C10orf105, CARD11, CCDC106, CCDC71, CCDC88C, CDC7, CDH2, CDH23, CES3, CHLSN, CNTF, COMMD7, CPT1A, CRISPLD1, CSNK1D, CTIF, CTPS1, DBNDD2, DDX6, DENND2D, DGKA, DGKZ, DHX16, DIAPH1, DMTN, DNMT3A, DNMT3B, DOCK9, DYRK2, ECHDC2, EDEM1, EFCC1, EHD4, ELK3, ELN, ETV6, FGFBP2, FLCN, FLI1, FOXN3, GABBR1, GABRD, GAL3ST4, GASK1B, GNPTAB, GRAP2, HDAC4, HEXIM1, HLA-E, HMGA1, HNRNPA1, HNRNPF, ID3, IGF2R, IL6R, INPP4A, INTS13, IRAG1, IRF2BPL, IRS1, ITIH1, ITPR3, JARID2, JDP2, KANK2, KIF13A, KIF17, KIF1C, LDB2, LIMD1, LMNA, LOXL2, LRATD2, LRP5, LRRC8D, LSM14A, LSP1, MACROD2, MAD1L1, MBNL1, MCM2, MGAT5B, MIDEAS, MLNR, MPDU1, MSI2, MTMR4, MYO1C, NDUFC1, NFIX, NR2F6, NRXN2, NSD1, NUCKS1, NUCLEOLIN, NUDT4, NUP210, PARP1, PDE6A, PEA15, PGF, PHGDH, PITPNM1, PKM, PLA2G2C, PLD4, PLEKHG4, PPIF, PRDM16, PRKAG2, PRRT1, PTK7, PTPRCAP, PYCR1, RAB34, RAD51B, RARA, RASL10B, RAVER1, RCC2, RERE, RGS10, RHOF, RIN3, RIPOR1, RNF144A, RPS3, RREB1, RUNX1, SACK1F, SBK1, SCAP, SETBP1, SH2D3A, SKI, SLC16A1, SLC16A3, SLC1A5, SLC25A42, SLC35E3, SLC37A1, SLC38A2, SLC43A1, SLC52A3, SLC7A11, SLC7A5, SMAD3, SMAD6, SMPD3, SNTG1, SOX18, SPATA13, SPTBN1, STARD10, STC2, SUSD6, TAOK2, TBC1D24, TBL1XR1, TENM4, TERF2, TMEM45B, TMEM51, TNF, TOP1MT, TPST2, TRA2B, TRERF1, TUBA8, TVP23A, TXLNA, TXNIP, UBALD1, VAMP2, WT1, XPO6, XYLT1, ZBTB7B, ZFAND4, ZFHX3, ZNF217, ZNF318, ZNF710, ZNRF1

Column: 13148_2021_1174_MOESM2_ESM.xlsx-Table_S7-Unnamed_1
Caption: p < 1 × 10–5 and none at p < 5.91 × 10–8 (Table **2**)  Additional file 2. Supplementary tables
Genes (6): AMZ1, KRT12, NOX5, NRF1, RHBDL2, TTC16
